Source: Rummagene, which extracts columns of genes from supplementary tables. Genes are given as human symbols even where the study used another organism, and not in the table's order.

Genes (40): ANK2, BAMBI, C3, CFB, CSF1, CTSS, CX3CL1, CXCL1, CXCL2, CXCL3, CXCL5, CXCL6, CXCL8, CYP1B1, CYP7B1, EPSTI1, FGF2, FGF7, GNA15, HLA-DOB, ICAM1, IL13RA2, IL15RA, IL24, IL32, IL7R, IRAK2, IRAK3, ITGA8, ITGB8, LIF, MMP12, NFKBIA, NFKBIZ, PTGES, TNFAIP2, TNFAIP3, TNFAIP6, WNT2, ZC3H12A
Column: pone.0064829.pdf-1-Unnamed_0

Genes (43): ADAM12, ALDH1A1, ANGPTL2, C1R, C1RL, C1S, C2, C4A, CADM1, CASP3, CD34, CLDN1, CLDN11, CLDN12, CNN1, CRYAB, CXCL12, CYP19A1, DUSP1, EGFR, EPHA6, FAT4, FOXP1, HLA-E, HLA-F, IFNGR1, IL17RB, IL20, IL4R, IL7, INHBA, MMP13, MMP3, NFKB1, NFKB2, PDGFC, SAT1, SELENOP, SERPINB3, SPAG1, TMOD1, TNFRSF1B, TRAF3IP2
Column: pone.0064829.pdf-2-Unnamed_0

Genes (48): ADAM12, ALDH1A1, ANGPTL2, C1RL, C1S, C2, C4A, CADM1, CASP3, CCL7, CD34, CLDN1, CLDN11, CLDN12, CNN1, CRYAB, CXCL12, CYP19A1, DUSP1, EGFR, EPHA6, FAT4, FOXP1, HLA-E, HLA-F, HSD17B6, IFNGR1, IL17RB, IL18R1, IL20, IL4R, IL7, INHBA, MMP13, MMP3, MMP9, NFKB1, NFKB2, PDGFC, SAT1, SELENOP, SERPINB3, SLC2A12, SPAG1, TMOD1, TNFRSF1B, TRAF3IP2, VEGFC
Column: pone.0064829.pdf-4-Gene_symbol

Genes (46): ACTA2, ANGPTL2, ANGPTL4, ANXA4, BCL2L10, BRCA1, BRCA2, C5, CCNA2, CCND1, CCNE2, CDC45, CDK1, DUSP6, E2F7, E2F8, ETV1, FAS, FZD1, HELLS, HOXA11, HSD17B2, IGF2BP3, IL13RA2, ITGA2, ITGA3, ITGA4, ITGA6, ITGB5, KRT34, LAMB1, LOXL4, MCM6, MELK, MMP3, PAK1, PDGFD, PLAU, POLA2, POLE2, RFC3, SLC20A1, SMAD9, SPAG5, TGFBR3, TNFRSF19
Column: pone.0064829.pdf-5-Unnamed_0

Genes (49): ACTA2, ANGPTL2, ANGPTL4, ANXA4, BCL2L10, BRCA1, BRCA2, C5, CCNA2, CCND1, CCNE2, CDC45, CDK1, DUSP6, E2F7, E2F8, ETV1, FAS, FZD1, HELLS, HOXA11, HSD17B2, IGF2BP3, IL13RA2, ITGA2, ITGA3, ITGA4, ITGA6, ITGB5, KRT19, KRT34, LAMB1, LOXL4, MCM6, MELK, MMP10, MMP3, PAK1, PDGFD, PLAU, POLA2, POLE2, RFC3, SLC20A1, SMAD9, SPAG5, TGFBR3, TIMP3, TNFRSF19
Column: pone.0064829.pdf-7-Gene_symbol

Paper: PMC3661534
